Paper: PMC3461214
Gene lists read by software from the paper's tables and supplementary files (Rummagene). Names were converted to human gene symbols, whatever the organism studied; row order is not kept.

Column: 12035_2012_8316_MOESM10_ESM.xlsx-Data_table_II-Disease
Caption: (XLSX 299 kb)
Genes (7): ATN1, ATXN1, HTT, AR, ATXN3, TBP, ATXN7

Column: 12035_2012_Article_8316.nxml--Drug
Caption: involved in neuronal protection and regeneration in several neurodegenerative diseases and following neurotraumatic injuries [7**2**]  Neurotrophic factor-related therapeutic approaches in mouse models of polyQ diseasesBDNF×BDNF and NogginCNTFFGF-2GDNFNeurturinNGFVEGF
Genes (6): NGF, BDNF, GDNF, VEGFA, FGF2, CNTF
